Source: Rummagene, which extracts columns of genes from supplementary tables. Genes are given as human symbols even where the study used another organism, and not in the table's order.

Genes (9): ATP5PF, F10, F11, F2, F3, F5, F7, F8, F9
Column: fnut-08-791886.nxml--Unnamed_0
Caption: were screened and their SOD enzyme activities were determined. The results were indicated in **Table 2**  SOD content of lactic acid bacteria screenedF1F2F3F4F5F6F7F8F9F10F11

Paper: PMC8764191
